Paper: PMC5720524
Gene lists read by software from the paper's tables and supplementary files (Rummagene). Names were converted to human gene symbols, whatever the organism studied; row order is not kept.

Column: main.nxml--Target
Caption: of these agents in a timely manner is extremely important for optimal patient care. **Table 1**  Approved hematology and oncology indications for targeted therapies along with dosing in CKD and ESRDEGFR TKIMulti target TKIVEGFBCR-ABL TKIEGFRALKBRAFBruton kinase TKICTLA4ERBB2PD-1Multitarget TKIPD-L1MEK
Genes (8): ALK, BRAF, CD274, CTLA4, EGFR, ERBB2, MAP2K7, VEGFA
